Paper: PMC7841165
Source: Rummagene, which extracts columns of genes from supplementary tables. Genes are given as human symbols even where the study used another organism, and not in the table's order.

Column: 41598_2021_81834_MOESM2_ESM.xlsx-Table_S2-Table_S3_DEGs_between_the_PTB_and_FTB
Caption: and FTB groups using an integrative statistical testing method previously reported (Fig. 1A; Table **S3**)  Supplementary Table S3
Genes (862): ADAM19, ARFGEF2, CLCN6, PXK, FOSB, SLC25A25, SIRPD, PDZD8, CARD6, CLN8, TET2, COA4, TACC3, RGCC, CEP19, SON, ARSG, TFEB, RUNX2, TOP3A, MSL1, GTF2H2, GPR141, TMED8, IFNAR1, NUAK2, RBM11, SDS, PFKFB4, KLLN, KBTBD7, NRP1, ARAP3, FABP5, ARL11, TIAM2, KAZN, DGCR2, CEACAM4, MMP25, ATP7A, SVIL, CMTM1, PGM1, ZNHIT2, PIP4P2, PLCXD2, HEY1, FBP1, USP4, CAMK2G, IGF2R, LILRA6, TLR1, MTHFS, OPRL1, PHC2, NOTCH1, OLFM4, C3orf62, MSL3, TLR5, MANSC1, GAB1, HEATR5A, GTPBP8, PLEKHG2, HAL, IQCN, UBR4, THOC5, CKLF, LRRK2, TRIP6, ARMCX6, AP5B1, CEACAM1, RIPK2, PANX2, NBPF3, TRERF1, MINDY1, RFX7, BMP2K, CCNJ, NBPF12, ZDHHC17, ZDHHC12, P2RY13, GPR55, PDIA3, EXOC6, PNKD, FCHO2, GPR27, USP14, MLLT6, FAHD2A, PID1, ZNF512B, BRCA1, CALCOCO1, PPP3CA, RESF1, EXTL3, KLF4, IL10RA, SH2D3C, RNF141, CPEB2, FBXL5, RUBCNL, TLR4, ABTB1, NCLN, TMEM71, UFM1, CYP4F3, ZFAND2B, PLEKHF1, TMLHE, PAQR6, F2RL1, RTCB, ACSS3, PGAP2, KIF13A, SIPA1L2, NCOA1, CACNB4, TMEM121B, SH3GLB1, BMX, PACS1, PXN, YIPF1, FAR2, LY96, LILRA2, C1RL, MEGF6, C2orf68, UBTD1, NEK6, OLFM1, SMAD3, REL, SLC30A7, MPPE1, SLC7A7, PTPRN2, CEP63, KYNU, RNASET2, NPL, BRICD5, NRIP1, SLC51A, ABTB3, NSUN7, SLC22A15, XPO6, FGD3, CAMK1D, IPCEF1, CCM2, KCNJ15, H2AC25, EFR3A, POU2F2, DGLUCY, CDK14, ZNF385D, PIK3CD, CPEB3, CFL2, SORL1, SOCS6, CACNA1D, ABHD3, DHTKD1, POU5F2, RFLNB, NIPSNAP1, DUSP10, ZNF552, FUZ, FAM3C, CLEC9A, PLAGL2, IFRD1, NRBF2, TGFA, IFT57, MAML3, GADD45A, RNF149, FCHO1, KCNE1, PGM2, SH3BP5L, CHD6, GPAT3, TMEM272, RTN3, NECAB2, RCN3, BTBD10, LILRB3, KDM4B, F5, MBOAT1, TAF1C, ZNF839, LIN7A, TAF4, DNAAF11, DPEP2, RAB33B, ACTN1, MYDGF, IL6ST, DAPK2, CDC42EP2, RELL1, MNDA, ZNF692, ITGA1, SEPTIN2, ARHGAP25, CTNND1, FAM174B, PNPLA2, ANO10, NUDT5, RGS14, CCSAP, ARL3, SORD, ZNF614, CDKN1A, MMP9, PPP2R5A, MYO7B, GCH1, MAPK6, CSAD, PKM, HGD, MTARC1, TLR10, IL6R, ARHGAP15, CDC123, ALPL, LAMTOR4, ATP2A2, NDUFB3, TSPAN2, OSTF1, GNG2, LMTK1, ZFPM2, CSF3R, LOXHD1, RIPK3, MAP2K6, CLTCL1, VNN2, RNASEL, NINJ2, NLRP12, PPM1M, NME8, TWF2, CYLD, COL18A1, UBE2Z, CR1, ARMC2, CD109, RABAC1, CCDC17, RAB43, LARP1, PDXDC1, GMPR2, FLNB, ANKS1A, YARS1, ZNF467, SRSF10, HYCC2, FAM20A, DOCK5, RILPL1, PEAK3, RGL1, TRAPPC14, SRSF3, CALR, CUEDC1, JPT1, IRF2BPL, AGO4, FGGY, HCK, ICAM3, C16orf54, DISC1, ATF6, SPHK1, GPR155, HBG1, CYP4F12, NLRC4, MMP14, THBS3, USP6, ICOS, COX18, AOC2, TBKBP1, SFPQ, LPAR2, ARHGAP9, MED25, CNOT9, WLS, SRSF7, INO80, STX1A, RASGEF1B, MSRB1, NR4A1, NCF4, ABCF1, PRAM1, GNA15, UNC13D, CD69, KMT2A, MOSPD2, SMIM8, MAST3, DEF8, TMEM260, KCNN4, HIP1, ATN1, ARAP2, GPSM2, SULT1B1, LAT, LPCAT4, CEP43, DENND10, ZNF91, QPCT, MGAM2, LRG1, PRAF2, CFAP92, MBOAT2, PISD, CCDC71L, MAP3K5, LRRC41, ZYG11B, MCTP2, GYG1, RPS6KA1, WASL, HDGFL2, ZNF586, RIOK1, OSBPL1A, CHSY1, BEX4, GALNT14, TM6SF1, CCR7, SRPK2, DHRS7, CARD8, PFKL, CARHSP1, LPCAT3, ZNF385A, ZNF445, SCAP, ALOX5, ANXA11, KIF27, HMOX2, DOT1L, RALBP1, LST1, EREG, ABHD5, CPQ, PADI4, EIF5A, KLF9, TUBB, CNTNAP3, SP110, CFLAR, ALDH1A2, TMEM65, ZNF318, POLR1F, MGAM, HSPA1A, CST7, IFFO2, ZNF516, SQLE, KDM2B, ENO1, CCDC125, TMED7, RAB34, ITGB4, LMNA, RFX5, NTNG2, XBP1, ARL8B, ATP1A1, SERPINB9, MSRA, PDLIM2, FCGR3B, NAIP, SIRPB2, TMEM91, MCU, P2RY2, CCDC30, TMEM43, CSF2RB, P2RX4, RAB12, NHERF4, GMCL1, SLC11A1, WWC3, CTBS, SIRPB1, SLC7A1, BCL2L2, OR52K2, TALDO1, SLAMF7, CAMP, ST3GAL4, CDH23, C8orf33, ILF3, SLC11A2, PADI2, HBEGF, IKBIP, RASGRP4, EIF2A, INKA2, CHIT1, DGAT1, USP32, NRDC, GNB2, CANT1, KLF16, CDCP1, FLOT2, DYNLT3, ENTPD1, MPZL1, UBXN2B, XKR8, NECTIN2, HERC3, FCGR2A, HECW2, ABAT, ALKBH3, PRDM5, KIAA2013, H2AC20, SRC, IDS, SLC25A37, IGF2BP3, TRIOBP, NDUFA13, KATNB1, SUPT20H, NFE2, CLSTN3, MPZL3, PINK1, TNFRSF1A, BTAF1, SIGLEC10, CDK19, LRP10, CISD3, PKNOX1, OSCAR, PRKCZ, GDE1, ALG9, EMP3, ABCA7, S100A10, CARS2, PPP1R3D, MRRF, ACSL5, TNRC6A, LRSAM1, TTC9, FNIP2, PPP1R12B, MIOS, RTL5, ATG16L2, SNTB2, MTG2, DDHD1, PTP4A3, PFKM, G6PD, NDEL1, DHRS13, TSPAN3, GMIP, RBMX, IL31RA, JDP2, DENND4A, TIGD3, S1PR4, TMEM45B, NFYA, CC2D2B, TRAF1, TEPSIN, GMFG, LINGO3, ZBTB4, NSFL1C, WARS1, RSBN1L, GSE1, CNOT12, FNBP4, TRIM25, TNFRSF10C, CCN3, RALGAPA2, ANKUB1, ENG, RPA3, NAPRT, PLCXD1, PHOSPHO1, ANXA3, SLC39A10, PSD4, PIP5K1B, IRAG1, DYSF, ZEB2, TP53I11, SNX9, SPDYA, NHERF1, VCPKMT, TARS1, PTGIR, ARSA, PIGX, SLCO4C1, HNRNPH1, AMACR, CLIC4, STX10, TRPM6, HINT1, HSDL2, CBX7, ARHGEF40, ESR2, SIGLEC9, GTF2H2C, HMGA1, NOC4L, ELAPOR1, RINL, MBOAT7, ZNF644, HIRIP3, ADGRE2, SSH2, RP2, PGAP6, DENND11, PTTG2, GBGT1, WDTC1, HSPA6, FYTTD1, ANKRD13D, SEMA4B, RAB3D, RAC2, FRY, BEST1, MROH6, MXD3, TMX4, ANKRD6, CD40, PROK2, CLEC4A, RRN3, HSD17B11, NCKAP1, UBE2J1, HAUS4, MEFV, MINK1, STXBP5, RFX2, TSHZ3, HRH2, ARHGAP26, RAP1B, GSAP, EPG5, CBS, DYNLT2, VBP1, EGLN1, UBN1, AGAP2, SOCS1, BAZ2B, LBR, MEGF9, FUBP1, DOK4, FAM174A, MTMR1, LACC1, EID2, ABCC5, SPAST, RABIF, RALGPS1, NHSL2, TSEN34, RGS2, DPEP3, APBB3, CEBPB, CCNJL, TCEAL4, DMXL2, PRMT5, CMTM2, SLC43A3, PORCN, PRRC2C, BIRC3, GABRR2, C2CD2, SLC19A1, S100A11, RANGAP1, RBM47, C5AR2, GRAMD2B, RGL2, LGALS3, PLA2G4C, SLF1, UPK3B, IRAG2, APBB1IP, BCL2L15, RAB40C, HLX, TOP2B, MBP, PLEKHG3, IGF1R, CNTNAP3C, MYO1F, PLD1, CXCR1, FUT7, EPN2, NATD1, H2AJ, GTPBP4, MGLL, CCPG1, CHI3L1, DHRS12, PKN2, FRAT2, CXCR2, AHCTF1, PREX1, IL17RA, PGS1, TMCO6, HDAC4, SLC12A9, STK3, BACH2, MAP4K3, BOLA1, ROPN1L, LIPN, PLB1, NUP62, MLLT1, NLRX1, STARD5, QTGAL, HSPBAP1, ING1, BRD8, TFRC, FAM217B, CDIPT, ZNF438, PTGES2, ZNF451, ATF3, PNP, NIBAN1, ZNG1C, RNF24, ACP3, NHS, STEAP4, SREBF2, PPP4R1, SLC26A8, STRN, FOSL1, GRK3, ARHGAP27, MYO1C, HDIP1, BASP1, GPATCH2, TCN1, STAT5B, SIRPA, KIF3C, LGALS9C, APMAP, SLPI, SRSF6, FILIP1L, PYGL, ERV3-1, ASF1B, NQO2, AP1S3, OXER1, USB1, CASS4, XPC, PER1, ENKUR, PGGHG, ITPK1, CLCN7, NR1D2, LMNB2, SLC44A2, FRAT1, MFSD12, GCA, TRIM9, FRMD8, LYVE1, ZXDA, UBR2, ACOX1, RIPOR2, LAMTOR5, WAS, IL2RA, RPS6KA5, ZNF550, NIBAN2, PNRC2, GDPD3, TGM2, PLOD1, CNTNAP3B, FCGR2B, GPR35, TG, AKTIP, JADE1, ADGRE3, TLR6, JAML, SOS2, BEND7, ARG1, CTBP2, CITED4, ZNG1F, RPGRIP1, SLC37A3, CREB5, TBC1D1, GPATCH11, TICAM1, MTHFD1L, CCNDBP1, CYBC1, TTC19, DLG4, ARMH2, IRAK3, CPPED1, LTB4R, TBC1D14, PTEN, SLC22A4, TRAM1, CCR3, ARHGAP19, BCL6, NOCT, PXYLP1, GGA2, NT5DC4, WDFY3, IMPA2, GFOD2, NLRP6, TRIM8, FOXP4, VAV3, SPSB2, GRAMD1C, ST6GALNAC3, COP1, PPP1R3B, KIAA0825

Column: 41598_2021_81834_MOESM2_ESM.xlsx-Table_S2-Unnamed_2
Caption: and FTB groups using an integrative statistical testing method previously reported (Fig. 1A; Table **S3**)  Supplementary Table S3
Genes (861): PTP4A3, OLFM4, PDXDC1, GALNT14, PROK2, PADI2, SIRPB1, LILRA6, INO80, PNP, LRG1, QTGAL, RAB43, C5AR2, SQLE, CHSY1, TACC3, RABAC1, FABP5, CNOT9, MAST3, SP110, LARP1, ARHGAP26, DNAAF11, CST7, CFL2, DYSF, ARHGAP9, S100A10, ALG9, GMPR2, RESF1, MNDA, SORD, SCAP, NRP1, CXCR2, GPR27, TLR5, TMEM65, IGF2BP3, NT5DC4, KIAA0825, LMNB2, GRAMD1C, ARMCX6, SLC43A3, KBTBD7, MAML3, CMTM2, CCR3, ROPN1L, SPSB2, GFOD2, STXBP5, AP5B1, PRKCZ, TWF2, HYCC2, PKNOX1, FAM174B, TBC1D14, DAPK2, NEK6, NIBAN2, RABIF, MMP14, TBKBP1, HECW2, GRAMD2B, ANKS1A, FYTTD1, PIP5K1B, CDK19, PPP2R5A, NATD1, RPS6KA5, JDP2, SSH2, SLC26A8, MMP9, TRIM9, FCGR2A, MED25, SLPI, BMP2K, PGGHG, GSAP, DPEP2, MLLT1, ADGRE3, ABCC5, IGF1R, NCLN, ELAPOR1, LMTK1, SLCO4C1, NCKAP1, BACH2, FRAT2, BEST1, TMED7, FAM174A, COX18, ARMH2, KMT2A, ABHD5, ASF1B, HSD17B11, NECAB2, ABHD3, ING1, SOCS1, ZFAND2B, SREBF2, MBP, TMCO6, MINDY1, SRC, PXN, FRY, RELL1, TMX4, PID1, PFKM, LYVE1, FCGR2B, IFRD1, BEX4, CLN8, CAMK2G, ENKUR, CITED4, ARHGEF40, SH2D3C, PXK, AGAP2, ANKRD13D, PLEKHF1, ZNF692, CNTNAP3B, HSPA1A, LPCAT3, ABTB3, ST3GAL4, SLAMF7, ITGA1, CTNND1, LRSAM1, SRPK2, S100A11, HIRIP3, EXTL3, CUEDC1, ALOX5, ALPL, DENND11, HEATR5A, PLEKHG2, HBEGF, DEF8, ERV3-1, SIPA1L2, RGCC, LILRA2, ANXA3, CACNA1D, TRIM25, MSRA, OSBPL1A, CBS, HSPA6, SOCS6, KIF27, TIGD3, MFSD12, CDC42EP2, CISD3, SLC7A1, TALDO1, PLD1, CNOT12, AMACR, FNIP2, ALKBH3, BMX, VCPKMT, NOCT, RIPK3, DMXL2, SPDYA, HSPBAP1, PIGX, PPP1R3D, DOT1L, P2RY2, TLR1, ANKUB1, GCH1, RAB33B, ZNF839, SLC22A4, CAMP, MEGF6, MAP3K5, TICAM1, CBX7, IL31RA, RGS2, EPG5, MBOAT7, NOC4L, ATG16L2, KDM4B, EMP3, LAMTOR4, SPHK1, RNF149, SRSF10, BRICD5, WASL, EIF2A, MEGF9, PINK1, CEBPB, LIN7A, CHI3L1, LGALS3, ATF3, FBP1, ZNF586, STRN, HDGFL2, ARL3, CDKN1A, TOP3A, KYNU, NHSL2, VNN2, XPC, DOK4, SLC39A10, IL6R, MBOAT1, RILPL1, KCNN4, PPM1M, LBR, RFX7, FILIP1L, SRSF3, KDM2B, TCN1, KLLN, PPP1R12B, OPRL1, UBR4, POLR1F, TLR4, RIPOR2, USP14, PGM2, TG, SIRPD, ABCA7, ACP3, CD69, KLF16, CALR, GPR141, LRRC41, GAB1, H2AC20, DHTKD1, C2CD2, GCA, SUPT20H, IRAK3, CPEB3, ZEB2, CARS2, TRIP6, ZXDA, ZNF385A, CPPED1, H2AJ, NLRP12, GRK3, CCNJL, GPR35, PTGES2, ADGRE2, PEAK3, SLC11A1, F5, LRRK2, HIP1, LIPN, CCNDBP1, DHRS12, SRSF7, CSF2RB, C1RL, SLC11A2, ANXA11, MLLT6, ATF6, PNPLA2, FAM3C, DLG4, CANT1, ARHGAP25, CLSTN3, RGL2, ZNF614, MPZL3, SLF1, CYP4F12, GMIP, MOSPD2, ARMC2, NFE2, GSE1, PRAM1, ALDH1A2, RGS14, RTL5, ARHGAP19, CC2D2B, NDUFA13, SLC19A1, NAPRT, PGAP6, KLF4, TARS1, ZNF467, FAHD2A, UNC13D, PNRC2, CEP43, APBB1IP, IGF2R, NPL, HERC3, MPZL1, JPT1, ENO1, KIF13A, CXCR1, ZNF91, USP32, DYNLT3, NFYA, RALGPS1, RPGRIP1, PTTG2, STARD5, CTBP2, HRH2, MMP25, HDAC4, TRPM6, CCDC17, MROH6, CD40, LTB4R, FOSB, KAZN, KATNB1, RNASET2, CDC123, MPPE1, PLAGL2, IDS, ZNF318, GABRR2, SLC44A2, ZNF512B, NCF4, SH3GLB1, ANKRD6, DGCR2, NIBAN1, GDE1, ILF3, CFLAR, MSL1, CYP4F3, AP1S3, MYO7B, FUT7, SLC22A15, NLRP6, SLC30A7, DDHD1, MCU, GNG2, DHRS7, NBPF3, TSHZ3, PRRC2C, PLB1, SERPINB9, PGM1, UPK3B, NR1D2, CYBC1, CSF3R, MAPK6, CLCN7, ICOS, THBS3, RAB34, HCK, OSCAR, OSTF1, MGAM, PRMT5, IL6ST, GMFG, RANGAP1, STEAP4, FUBP1, CPQ, ITGB4, MSRB1, TBC1D1, C8orf33, MRRF, ZNF644, NHERF1, NUAK2, NLRC4, FRMD8, ARSG, PPP3CA, QPCT, TOP2B, TSPAN3, RCN3, PYGL, IPCEF1, BEND7, CCDC71L, NQO2, COL18A1, ZNF550, CALCOCO1, RBMX, KLF9, CASS4, TRAF1, PREX1, MBOAT2, ZFPM2, BOLA1, TMEM43, ACSS3, AHCTF1, AKTIP, MTG2, NLRX1, TRIM8, BCL2L2, RNF141, YIPF1, USP6, DUSP10, NDEL1, PIP4P2, ATP1A1, RPS6KA1, DOCK5, BASP1, KIF3C, SLC37A3, ZNF445, NOMO2, TSPAN2, XKR8, PFKL, NTNG2, VBP1, USP4, SOS2, CCDC125, NRIP1, YARS1, WWC3, BIRC3, SNX9, JAML, FGD3, CAMK1D, NR4A1, BCL6, SON, MYO1F, UBTD1, ABAT, CREB5, NHERF4, EID2, PLCXD1, TEPSIN, SPAST, IMPA2, MAP4K3, SH3BP5L, GPR155, KIAA2013, RPA3, UFM1, FCHO1, PHC2, IQCN, CLIC4, RBM47, RP2, MXD3, DENND10, LY96, FAR2, RFLNB, NUDT5, CPEB2, HNRNPH1, RFX5, HMOX2, NRDC, TMEM272, IKBIP, CMTM1, ESR2, KCNE1, GTF2H2, OXER1, ZYG11B, ARSA, ZDHHC12, TRIOBP, HEY1, ARFGEF2, REL, C2orf68, ACTN1, CEACAM4, CKLF, EIF5A, ARHGAP15, ZNF552, ANO10, CARD6, SLC12A9, PISD, PDIA3, MICAL2, SNTB2, COA4, MGAM2, ATP7A, IFNAR1, TIAM2, RRN3, RAB40C, NCOA1, PFKFB4, STK3, CCSAP, DGLUCY, TMEM121B, NECTIN2, ARHGAP27, MTHFD1L, FLOT2, GTPBP8, SMIM8, TAF1C, TNRC6A, CFAP92, CHIT1, C3orf62, RFX2, TFEB, VAV3, SIRPA, IL2RA, EFR3A, LOXHD1, NDUFB3, IL10RA, NSUN7, TM6SF1, ZNF385D, ARG1, HLX, ZNF451, GMCL1, FGGY, GTPBP4, CHD6, PTGIR, GNA15, JADE1, GPATCH2, CLEC9A, CR1, BRCA1, WARS1, TP53I11, TMEM260, HDIP1, LGALS9C, PKN2, STAT5B, ZNHIT2, SFPQ, MTARC1, TTC19, SULT1B1, WAS, CCDC30, TSEN34, RAB12, NINJ2, RNASEL, RNF24, PLA2G4C, MINK1, TMEM71, ARAP3, TNFRSF1A, CDH23, GTF2H2C, RALBP1, CEACAM1, SLC25A25, DHRS13, GPSM2, WDTC1, SLC51A, ARAP2, POU2F2, NSFL1C, PAQR6, APBB3, TAF4, RASGEF1B, FOXP4, DYNLT2, H2AC25, ZNG1F, MTHFS, PKM, RASGRP4, XBP1, KCNJ15, ACOX1, CCR7, PGS1, LST1, CCM2, PRDM5, ZNF516, MYO1C, HAUS4, PLCXD2, TRAPPC14, CTBS, SDS, OR52K2, LACC1, BCL2L15, NIPSNAP1, TMEM91, IFT57, ATN1, LAMTOR5, FAM20A, CDCP1, CSAD, SMAD3, CLTCL1, CLEC4A, WDFY3, ST6GALNAC3, HBG1, ENG, ADAM19, ZNF438, UBE2Z, NRBF2, CARHSP1, PTEN, S1PR4, SIRPB2, PLEKHG3, MSL3, RGL1, NME8, TUBB, TFRC, ARL8B, FOSL1, PHOSPHO1, TTC9, HINT1, RALGAPA2, THOC5, EXOC6, P2RY13, BAZ2B, XPO6, SLC7A7, SIGLEC9, GPATCH11, RAP1B, HAL, PRAF2, LMNA, FRAT1, RUNX2, G6PD, PNKD, HSDL2, TLR6, MIOS, MANSC1, POU5F2, ITPK1, RSBN1L, SLC25A37, UBXN2B, EREG, INKA2, MGLL, PTPRN2, C16orf54, FBXL5, RIOK1, MCTP2, SRSF6, GBGT1, F2RL1, LPAR2, GNB2, PXYLP1, LPCAT4, DENND4A, FCGR3B, CEP19, ABCF1, DISC1, CEP63, BRD8, COP1, PGAP2, CD109, NAIP, CCNJ, GPAT3, IRAG1, UBN1, GDPD3, NHS, ZNF117, BTAF1, PDZD8, P2RX4, PDLIM2, BTBD10, SEMA4B, TGFA, IRF2BPL, TRERF1, ARL11, RUBCNL, HMGA1, GYG1, USB1, FNBP4, UBE2J1, RTN3, PPP4R1, LRP10, PADI4, RBM11, LAT, PACS1, ACSL5, AGO4, WLS, PIK3CD, CLCN6, IL17RA, CACNB4, IFFO2, ZBTB4, PLOD1, ENTPD1, SORL1, SIGLEC10, HGD, CARD8, RTCB, GGA2, DPEP3, PPP1R3B, DGAT1, TLR10, IRAG2, TNFRSF10C, EPN2, NBPF12, TGM2, TET2, PANX2, STX1A, PSD4, EGLN1, ICAM3, NUP62, TMED8, NOTCH1, MAP2K6, CNTNAP3, ATP2A2, CYLD, TMEM45B, CCPG1, ABTB1, LILRB3, AOC2, GADD45A, APMAP, FUZ, MTMR1, LINGO3, RAC2, TRAM1, ZDHHC17, TMLHE, GPR55, FCHO2, MEFV, UBR2, PORCN, CDIPT, PER1, MYDGF, SVIL, RIPK2, FLNB, RINL, RAB3D, FAM217B, TCEAL4, OLFM1, CDK14, STX10

Column: 41598_2021_81834_MOESM1_ESM.docx-3-Gene_name
Caption: parameters for the subjects in the discovery and validation cohorts were summarized in Table **S1**  Supplementary Information
Genes (6): GAPDH, RIPK2, TFRC, SMAD3, CYLD, SRC
